Gene lists read by software from the paper's tables and supplementary files (Rummagene). Names were converted to human gene symbols, whatever the organism studied; row order is not kept.

Genes (127): ACAA1, ACAA2, ACADL, ACADM, ACAT1, ACTG1, ACY1, AEBP1, AHSG, AKR1B10, AKR1B15, AKR1C4, ALDOA, ALDOC, ATP1B3, ATP5F1A, ATP6V1C1, BUB3, CA1, CA2, CAB39, CAPZA2, CAVIN3, CBR1, CD63, CDKL3, CKM, CLEC11A, CLEC3B, CORO1A, CRP, CRYAB, CTSC, CTSD, CTSK, DNAJB11, ECM2, EFEMP1, EHD3, EIF3H, ELAVL1, EMC2, EMD, EPB41, ERLIN2, ETFA, F13A1, FMNL1, FN1, GNA13, GNAI1, GNAI2, GNAI3, GNAQ, GNAS, GOT2, GPD1, HLA-A, HNRNPA1, HNRNPA2B1, HNRNPUL2, HSPG2, HTRA1, IDH1, IDH3B, ITGB2, ITIH2, ITIH3, IVD, KCNAB2, KCTD12, LMAN2, M6PR, MAPK1, MDH2, MGLL, MOB1B, MPP1, MVP, MYO1C, NDUFA10, OGN, PCBP1, PCOLCE, PDHA1, PGM5, PHB2, PLBD1, PLD3, PLG, PPP1CA, PPP2CA, PPT1, PRKACA, PYGL, RBM4, RPSA, SCAMP2, SEC61A1, SELENBP1, SERPINA6, SERPINB1, SERPINC1, SERPINE2, SFXN3, SLC3A2, SNX5, SPON1, STOML2, SUCLG1, SUCLG2, SULT1A1, TAGLN, TCEA1, TGFBI, TGM2, THBS1, TMOD3, TMPO, TOMM40, TPM2, TUFM, TWF2, UQCRC2, VCAN, VPS26A, WASHC5
Column: v1.xml-Table_4-Proteinsymbol

Genes (7): ACTA2, ACTC1, CSRP1, CUL1, EIF3A, MYH9, TAGLN
Column: v1.xml-Table_5-Protein_symbol

Paper: PMC3906675
